Paper: PMC9657099
Gene lists read by software from the paper's tables and supplementary files (Rummagene). Names were converted to human gene symbols, whatever the organism studied; row order is not kept.

Column: ijerph-19-13769.nxml--Nearest_Gene_Name
Caption: other tissues. Eight EWAS hits from the Schrott data for TGFβ are shown in **Table 22**  EWAS Hits from Schrott Dataset for Significantly Differentially Methylated Regions. For TGFβ—SignallingTGFβTGFB1Nearest Gene NameSMADsSMAD2SMAD7SMAD9SMAD6SMAD3
Genes (6): SMAD2, SMAD3, SMAD6, SMAD7, SMAD9, TGFB1

Column: ijerph-19-13769.nxml--Nearest_Gene_Number
Genes (17): BMP6, BMPER, BMPR1A, BMPR1B, BMPR2, CCDC170, CCDC171, CCDC175, CCDC178, MYH7, ROCK1, WNT16, WNT2, WNT5A, WNT7A, WNT7B, WNT9B
